Paper: PMC4903003
Gene lists read by software from the paper's tables and supplementary files (Rummagene). Names were converted to human gene symbols, whatever the organism studied; row order is not kept.

Column: 13073_2016_320_MOESM7_ESM.xlsx-Sentinel_variants_S16-GENE; 13073_2016_320_MOESM5_ESM.xlsx-All_eQTLs_S14-GENE
Genes (1684): TUBA1B, FAM221A, CHN1, RNF182, CIMIP5, TMEM250, LSS, NCKIPSD, CPVL, CHAF1A, PCDHGB2, NEFH, SLC25A26, PRRX1, KLHL20, FAM162B, SIRT5, XRCC1, OSCP1, FAM89A, NBPF3, UEVLD, M6PR, FAM171A1, MARCHF2, EFCAB13, TRPM3, ERAP2, TRIM47, NME2, CENPV, CENPP, NUDC, DNAH14, SLC38A8, UBALD2, SEMA4D, ZNF880, RBCK1, TTC19, SLF2, DPY19L2, FAM228B, MRPL18, GOLIM4, PCDHGA1, LURAP1L, TAFA5, GOLGA8B, NSG1, PRRC2C, TULP3, SCRN3, PPDPF, PANK4, EIF2B2, GAPDH, FREM2, PRXL2A, ATP6V0A2, SH3BP5, PIGH, COBLL1, MASP1, TIPIN, DYNC2I1, COX16, NTM, SLN, RALGAPA2, SYT2, CDC42EP4, NEK10, FILIP1L, ORMDL1, PNMA8A, MED22, RNF32, RPS2, CHD2, MOSPD3, NME1, ZNF680, HLA-C, TUB, ZDHHC24, FGF2, SUPT16H, PDS5A, L2HGDH, METTL18, KNSTRN, CCL20, POMGNT2, DHFR, CDIP1, DTNA, EIPR1, ZBTB14, A2M, CERS4, FADS1, FNIP2, ACOT1, GABRG2, ZKSCAN8, GUCA1A, DHRS4, NFASC, MRNIP, FBXO11, CFAP43, CNTNAP2, PCDHA6, CFAP61, ZCRB1, LSP1, AZI2, POLI, TSPAN3, PIGF, LYRM9, LPIN3, ANLN, ADA2, MAFK, TUBA4A, CCDC92, MSH3, C1GALT1, TANGO2, ANKRD24, PSKH1, CDC25B, ADAMTS14, PELI1, TOGARAM2, IFNAR1, ZNF296, SEC23B, DRC4, ABCA6, GABRB1, DNAAF19, VIPR2, TLNRD1, CFAP119, SPATA20, IREB2, BHMT, MKKS, ACVR2A, ACTR8, GPR179, IFT88, CIT, KDM1B, BORCS5, NDRG4, ALKBH5, FAM171B, NEGR1, PALM2AKAP2, CCDC158, ZFYVE19, PPP1R7, FAM124A, LMO7, SLCO2B1, CA12, ERMARD, IQCJ-SCHIP1, TPM4, RFPL2, TMEM123, DFFB, CHRNB1, RUNDC3B, POLR1A, DHCR7, SLC6A17, TAMM41, LAMA5, TSPAN14, FERMT3, GNAO1, TRIOBP, IMMT, SLC45A3, COCH, SURF1, PIGP, ZIC1, ST6GAL2, BLMH, ARPP21, PCDHGA3, KIF6, MRPL21, MTA2, NUB1, NAPRT, RSPH3, KIAA1143, ZNF273, WDR64, POLE4, TBC1D16, CHFR, SACK1D, WASF3, NCOR2, TAF1B, RBM17, GABRB3, HSPA13, SCD, GSTM4, VPS33B, GIPC2, IFITM3, NSA2, NWD1, POMT2, TMBIM1, NPFFR1, SYNGR3, NT5C2, ACTRT3, C1QTNF1, ZSWIM6, PEX5, PAAF1, CYP46A1, RBPJ, TIMM22, OBSL1, HRCT1, ASAH2B, ZBTB20, MRPL27, ADAMTS16, SLC8A1, AP1M1, H4C8, SERPINB9, GRM3, TPR, HNRNPR, CDC7, MGAT5, FRA10AC1, DDX11, ZNF28, RNF207, GPR135, FBXO27, ATG10, LHFPL6, GBP3, CNTN4, OR7A5, TSLIG2, TSTD3P, CACNA2D3, OLFM2, EMC1, DUSP6, OSGIN1, NRDC, POLRMT, POMC, PCIF1, THNSL2, ZNF83, CTNS, LRRC38, COL1A1, SLC41A1, STMN4, PDHX, DNAJC8, SAXO2, GSDME, OMA1, HELLS, LAMTOR5, RNASEL, METTL6, HLA-DPB1, PNPLA2, HS6ST3, SLC35D1, TDRD9, RHEBL1, SPATA2L, HTATIP2, TMTC1, SHTN1, SULT2B1, SELENOO, CCDC3, ZC3H18, HMCES, ELP3, QSER1, TLCD3A, CKAP2, GOLGA4, RBPMS2, RSU1, UQCC6, PJA2, SDHAF4, UBE2D4, TEX29, DPP10, GUF1, PNO1, MFSD1, TSPAN11, ZNF613, VWA5B2, ATP5MC3, LAMC2, TACC1, RSPH1, WDR6, GGH, GPNMB, NAAA, RFX7, DCHS1, LACC1, CCNO, FYN, ENTR1, ACAA1, NIM1K, SLC25A24, LRTM3, ME2, FGF1, ARL14EP, DGKB, TENT4A, MLC1, C2CD2, CCDC181, ZNF586, POMGNT1, FLT3, ZNF800, TRAF3, RNF19A, ZWILCH, ATF7IP, TUSC3, SYN2, NRG4, ACACA, APBB1IP, TREX1, SESTD1, GNG3, PPP2R1A, PIH1D1, MRPL54, GPR108, SLC39A12, ZDHHC11, SOBP, SF3A2, RUSC1, ACVR1B, RTN4RL1, TTC32, UBE2S, HLA-DRB5, SQSTM1, DSC1, ME1, TAPBP, TSPYL1, ERC1, CCDC88B, EXOC4, STON1, BAIAP2L2, PPIA, PITPNA, TESPA1, LNP1, STOX1, PPP2R2B, TPCN2, NUDT5, GPR37L1, ARHGEF7, FRS2, HSP90AB1, RPL27A, EPC1, ARGLU1, MALT1, UBE2D3, REEP6, FGF12, P3H3, RGS4, IGLON5, UBE2F, TMEM234, MICAL3, MRPL53, SNX8, CWF19L1, GLS, BRPF3, LIPA, RIN3, METTL2B, SASH1, PSD3, ZNF721, MRPL36, ERICH1, ATRAID, KATNAL1, ZNF583, PHACTR3, CC2D1B, PLEKHA6, ANXA11, NOS2, EPDR1, KYAT3, NMRK1, PDE6B, PLEKHB2, ATP1B3, EPS8L2, KPNA1, KCNJ14, ZNF707, LRP2BP, TNFAIP1, WNT2B, BAG2, HDHD3, ACO2, CHKB, ANKRD65, MRPS22, SAMD15, METTL27, GAS7, HLA-B, NAA38, YJU2, SPMIP5, SPATC1L, C12orf60, DOCK9, BBS7, ARSI, LDLRAP1, LRRK2, METTL4, MPZ, DCBLD1, UTP20, SLFN12L, FTH1, PILRB, TMEM140, TSPAN13, CRCP, PSRC1, SYBU, PLAC9, TMEM17, FARP2, CELF1, PLK5, GARNL3, AGMAT, KAT8, S100A10, TERF2IP, TTF2, PCDHB9, SNX6, TMX1, TOP1MT, ISCU, ZNF738, HNRNPK, ZFAND2A, STYXL1, ELP2, IQSEC1, COL26A1, GCFC2, CACNB3, TMEM171, CHST1, ZBTB44, RABGAP1L, DUS3L, PABPC1L, TRIM8, DHRS4L2, EMP3, DISP2, UBE2V1, CSGALNACT1, ZNF626, GPR55, TAF1A, AGA, MNT, LRPAP1, GOLGA3, MYLIP, KBTBD7, SLC1A2, ZNF426, CAMLG, DBF4B, TRIM69, H2AC13, TDO2, BHLHE40, TC2N, LRRC1, MRE11, C12orf57, COL19A1, FUBP1, DLG1, SMIM19, PTGR1, MLLT1, PNMA2, SLC4A1AP, PTPRF, ZMAT2, POLR2B, SLC6A1, ZNF33B, ZNF419, SETD9, TVP23A, FICD, TDP2, YWHAE, FNIP1, JMY, GPRC5B, SLC35B3, GNA12, AAGAB, PARVB, GALNT8, SRSF12, NGDN, KIDINS220, ZNF581, CFD, HIPK2, ATP5MC2, BMAL1, DDX39B, ICA1L, PCGF3, CCDC163, COL4A2, XKR9, TTC4, WARS1, FBXO7, BLOC1S6, ABLIM3, MRPL39, DNAJC30, AP1B1, PSG1, SCO1, PAPOLA, ACTR2, TPD52L1, CHCHD5, PSME3IP1, COPB1, CTSD, APBB2, LDAH, CDK5RAP1, NDUFAF1, UCHL1, COQ9, CLGN, NPY, SLC23A2, SAAL1, LSM6, FGF14, TMPRSS5, PFKP, OXLD1, TLR3, RITA1, BRD2, WDR7, POLR1C, NFIX, CAPN10, RAB40C, FTCD, TCP11L1, PCMTD2, NFE2L1, TCFL5, MFHAS1, FNBP1, ABLIM2, CCDC14, SLC12A5, MCF2L, NRSN1, BCL10, SMC2, THBS4, DOHH, OPN4, PI4K2B, PPP2R3C, CHRM5, RASSF2, PGAM5, CHLSN, TNNT1, SLIT1, IFI27L2, RFC4, NSUN2, TMEM41A, TEX10, SRR, RGCC, PDK4, NCOA5, DDAH1, CACNG2, UBXN2A, CROCC, ARHGAP28, IFITM10, TYSND1, LCN12, REEP5, MAMSTR, CDK11B, TPM2, WASHC2C, PEX6, MTCL1, NINJ1, BBS1, CYBC1, AFG2B, MYO19, DMAC2, KLF11, PPFIA3, GSTM1, RBM6, ZSCAN29, RGMB, ADARB2, NT5C1A, AFAP1, CCDC28A, MTOR, MALRD1, FAM204A, CKB, SLC1A6, DYM, CRELD1, ERCC6L2, RPL30, DRAM2, AMZ2, SMAP1, INTS4, NCOA7, TTC7B, METTL14, CRMP1, ARHGAP44, FAM178B, SCG5, KLK10, KCNN3, CLXN, BRD3, ARPC5L, TCEA3, VIM, KIF12, RGL1, CYSTM1, WRAP73, TCTN2, SNRPA, PRPSAP2, POLD2, SEC31A, DGLUCY, RNF220, SHANK3, WDR48, DYRK1B, CBR4, FAM117B, AKR1C2, STING1, KIAA1614, SCAF11, TFB1M, SHANK2, TGFBR1, BPHL, NAGPA, TTC23, ABHD6, SYT1, SYT3, AHI1, NTRK3, TAF1C, TBL1XR1, ZNF257, GABRA5, HSD17B4, TYW2, GSTO1, GNLY, ELAC2, ANKDD1A, TSGA10, TP53I13, HERC3, ZNF215, EPB41L2, GNG10, SLC48A1, BBS5, SPTAN1, RNF43, ZFAND5, ZNF706, PTPA, PDLIM4, C7orf25, CDK10, CD83, MORN4, SCD5, PFAS, PCSK5, POLR1H, PCNT, SYT5, TENM3, LCN10, XRCC5, EFHB, CD8A, PWP2, TMEM68, MGRN1, ZNF98, LINGO1, CCT5, HNRNPDL, FXYD1, SHISA4, BMP1, PAH, WDR11, CDC16, ECI2, ARMC3, TESK2, LMF1, MCM8, EYA4, KCNAB3, TRPV3, CNN2, QRSL1, PCDHGA6, SFI1, NAXE, LXN, SENP5, PLPBP, TBC1D14, TSPAN9, ERO1B, MEPCE, FPGT-TNNI3K, MCFD2, KCNH7, CCDC25, TTYH1, DCAKD, ZNF320, PHACTR4, RAD51C, PATJ, RIPK1, DDB2, CSDC2, DENND1C, CNDP2, PDZRN4, SERPINF1, TOMM6, ZSWIM7, WTAP, KHDC1, PRUNE2, SLC25A27, CFAP58, JAKMIP1, SLC35D4, SRD5A1, SRSF6, CYP4F11, IL32, MRPL24, RBFOX3, FAS, GNG13, SUMF2, KHK, CAMK2N1, SNX32, C15orf40, MARCHF8, PDF, PHOSPHO2, ZNF577, CZIB, NLRP1, NINL, SLC29A4, NME6, CDK18, TAB2, KNG1, MFN1, TNK2, IRAG1, STEAP1B, CCDC61, USP47, SLC39A4, CTSB, SELENOK, PACRG, ATXN7L1, KANK1, POLR2L, SEC14L1, SH3BGR, PNKP, DAGLB, ANKRD28, BCL11A, CHORDC1, CYB561, EPB41L3, GSTP1, SSTR1, TMEM108, RPS12, SUCLG1, TTC27, EBPL, ACAT1, PNPLA6, APIP, RMI2, NEK4, IGFBP7, ACADVL, RCCD1, BORCS7, XRRA1, FAM163A, NRXN1, ACSL3, SPA17, MDH1B, CEP164, CORO7-PAM16, LRPPRC, SORBS1, PDIA6, CD36, GATB, ANAPC4, SHOC2, PYROXD1, NELL1, PRKD2, EXOC3, NFYC, CCT8, KRABD2, UROS, CDC50B, MTUS1, HLA-DQA2, ANKRA2, CLDN11, WBP2, MINAR1, FAM185A, CDON, RPTOR, ANKH, LSG1, PCDHA10, KBTBD11, TRPV2, RHEB, PRKCB, PSMF1, CBS, ZNF100, SUPT5H, BCAS3, POLR2C, OR2L13, ZNF585B, TIMM10B, LRRC3, GSTM5, LARS2, ZFAND3, BKGD, DSCC1, GRAMD2B, YWHAB, RBFOX1, PCBD2, CSGALNACT2, ARLN, ZFHX3, PCDHA13, RNASEH2B, PI4K2A, SURF2, MAPK12, LYSMD4, MORN1, CAST, ZNF696, HLA-DRB1, ARHGEF10, COG1, ZIM2, SLC17A7, DGCR6, TRAPPC1, TNFAIP2, INAFM1, XPC, TBC1D7, PCDHA9, WNT3, ADAM23, TMEM132B, OSGEP, ZNF732, METTL24, PXN, FOXRED2, CEP350, PHLDB3, ZBTB35, NR1D2, ASNS, CALM3, ATP6V1G2, VAMP4, RPL21, ZNF501, AP4E1, SNRPN, METRN, FBXL4, SPON2, LNPK, SPARCL1, TSPAN31, FEZ2, ZMYM5, CLTCL1, TM6SF1, MRPS17, TMEM216, MZT2B, HEY2, POLR2J2, RIBC2, BAIAP3, CRHR1, LRRC2, ENDOG, BLTP3A, NUDT19, PIK3R5, C19orf44, PIP4K2A, ARID5B, CCDC144A, PNPO, SUSD1, ABR, ZNF175, HACL2, WDR18, ZNF155, PAX8, SPCS3, CFAP97, CD46, GGNBP2, EIF6, MXRA7, SUGP2, FN3KRP, NOM1, GPR155, MITD1, CTNNA3, DGKQ, RNH1, C20orf96, RPS23, PADI4, LACTB2, CERS6, VPS37C, PTGER3, BANP, IFIT5, RNF14, SLC1A7, HLCS, THEM6, LUC7L3, IGFBP2, TRIM3, UBC, TMOD3, TTPAL, VILL, ZNF593, BRIX1, MMUT, CAMK1D, NFX1, SOSTDC1, HSDL2, ITSN1, PERP, VPS53, ZNF761, ATP9B, MAP3K10, JPH4, HLA-DQB1, CCDC66, IRF2BP1, MYOM2, PREP, HLA-A, AJAP1, CCNB1IP1, PKNOX2, CCDC136, UCK1, SNORC, RFTN2, DIP2B, MACF1, DOP1A, ARHGAP32, PXDN, BMPER, SELENBP1, MRPS2, TRIM2, RFPL3, GFM2, COL6A1, PEPD, LGI4, SAMD5, MED16, SLC41A3, CNTN5, RBM23, KANSL1, CTNNA1, RPH3A, RUFY1, PACRGL, SLC36A1, RFWD3, ZFP30, NLRP2, RAPGEF5, MASTL, NMNAT3, ANKRD36B, NUP210L, ADCY2, CDC123, ITGB8, EIF2B5, TTN, DNAJC15, TP53I3, CYB5A, ULK4, TPBGL, TPST2, GDF1, GSTM3, GNS, NNMT, RPP21, CDC42BPA, TPPP, SOHLH2, HACD2, FAM222B, PLEKHA8, QTGAL, CPNE4, MFN2, KMT5A, ARAP1, CLSTN3, BSG, DRC8, DHRS1, NRGN, AMPD3, ERAP1, RPL8, ZNF623, GSTO2, UBA7, PRR4, ALAD, TMEM80, COASY, NTPCR, CDH8, TSPO, CACFD1, ARHGAP25, ATP2C2, PLPPR4, CHURC1, NUCB1, STK39, DDX59, ARHGDIG, ASAH1, TRIM4, ABHD12, WIPF1, HSPH1, SAPCD2, ATP6V1E1, IKBIP, YBEY, POLR2E, EEF2, NUP88, ZMYND8, ITGA8, ST8SIA4, MAP4K4, C18orf54, CCND1, NIPSNAP3A, MRPL51, CENPQ, FLYWCH1, ZNF264, GPR183, RNF216, SLC2A11, APC2, SRD5A3, NKAIN1, ANKRD36, SLC25A12, MICB, GOSR2, SUSD4, IL18R1, TAPBPL, THG1L, C5orf63, PROKR2, COL18A1, PRKAR1B, EDEM2, PPP3R1, FDPS, NQO2, CCNDBP1, CCDC122, RAB24, FASTKD1, ECRG4, ZNF268, RAB7A, BTN2A1, RBM34, ELP6, SIRAL2, FAM167A, KIAA1549L, ZNF502, RIT2, TMTC4, MBTPS1, BRSK2, LTA4H, B4GALT7, RPL36, MEGF11, IFT122, ZNF329, HSD17B1, KCNK1, RASGRF2, DMTN, MRGPRF, ZNF467, PRKG1, GCDH, MPHOSPH6, GPX1, CCDC32, FIGNL1, ITGB3BP, CPAP, TINCR, GPM6A, ARL6IP5, HLA-DMA, PDYN, RABL2A, CLIC5, MAPK14, CNPPD1, CYREN, ZNF135, ZNF138, CES4A, CCM2, AMACR, POC1B, NKAIN3, JAK1, PRR12, RGR, SLC68A1, ATXN2L, PCDHB16, ZNF181, NDFIP1, UROD, DPAGT1, ZNF417, CDKL2, TSFM, IFT57, PPIL3, STIM1, KIF3A, ZIC2, PTPRN2, LCNL1, RAD51AP2, LRRC7, CNPY3, SLC35B4, CD276, DGKE, STX4, SGCA, RGMA, PBX1, SLC12A6, PPP6R2, LANCL1, CDH22, CEP112, CCDC77, ZNF333, GALC, ATP6V1E2, CLUL1, BCAR1, ZNF786, KARS1, RPUSD3, ADCY3, AKAP8, GNA15, ZBTB43, CASQ1, MAPDA, PARP8, NT5DC2, APP, SEZ6L, HTR6, HPR, RPIA, DYNLL2, UNC45B, BSPRY, ZSCAN31, WDR5B, TIMM13, CPSF1, ADGRD1, AKT3, MTPAP, RNF181, LRRC4C, BAG6, SS18, TNRC6A, PRELID1, RNF6, KCNMA1, FAHD1, PPIE, YJEFN3, LRMDA, PLD5, LUZP1, GPC5, FAM53C, GSTT1, FBLL1, ACVR1, RPL14, PTPRZ1, ZNF552, ACOT7, POLR2J, TMX4, ETS2, GATC, PCDH15, PIP4K2C, LIAT1, SCRG1, CDHR1, POLR1D, TRUB1, NDUFA7, BTN3A2, RPN1, ADAM15, MAN2C1, PSAP, TRIM29, SCAMP4, RMC1, COLGALT2, KNOP1, ACP6, DDX42, ATP8A1, BRSK1, RGS14, PITRM1, IL1R2, SMAD9, ZNF804B, ELP1, NDUFC1, ZBTB38, GPC1, CLVS2, NPY2R, CABCOCO1, MZT2A, RTN3, STRADA, SYNE1, MANF, PIDD1, MLF2, PSMC3IP, CLMP, GEN1, CBX6, CSNK1G1, RSAD1, MMAB, CDKAL1, C6orf62, CDC26, MGMT, PRMT7, AKR1C1, CELF5, NME1-NME2, TRAPPC4, CAPG, NDUFAF2, H4C3, BDP1, BRD4, ACTG1, APTX, MIDEAS, ZSWIM4, RASA3, DEMA1, ZNF774, TRAPPC9, VWDE, DOCK7, ALMS1, CD14, DKK3, BST2, OLFM3, UFSP2, KALRN, RTCA, EPHA10, STARD10, PUS3, CANX, ADAMTS18, ZNF37A, CAPZB, LYRM2, ZNF254, UBE2Z, MYBPC1, CAV1, TMEM151A, CDC6, GABARAPL1, GIMAP7, SLC1A3, PTGR2, ACAP2, VCL, CARD9, SLCO4C1, HERPUD1, PIK3R4, REXO4, HNF4A, ZP3, MBP, SYTL2, FCRLB, ZNF234, PRPH2, ASRGL1, GLIPR1L2, PANK2, NSL1, ADORA3, ANKRD18B, SVBP, IFT46, MAP1B, RNF213, PPP5C, ERC2, SERTAD3, MGST1, SYCE1, EPCAM, RGS11, SLCO1A2, CALD1, KIF17, JUND, SFT2D1, RMDN3, ZNF429, HDDC2, PLEKHG5, ENKUR, KIAA0930, CYP4V2, NAV3, RCAN3, NHLRC1, COMMD6, DET1, OSER1, NDN, WBP2NL, TIE1, NUP42, NEMP1, STPG1, ATP10B, ZIC4, USP36, IAH1, DDX55, MPST, SLC22A23, CTBP1, MON1B, RWDD2B, ENO2, STAU1, NPHP3, GRPEL2, SKA2, SPTBN1, VPS25, ROR1, CDKL1, RIC8A, CERCAM, TMX3, PLA2G7, TUBB6, PPWD1, CBLN2, FEZ1, ECE2, NTAQ1, YEATS4, DYNLRB1, H3C8, ITPA, KCNH5, ARSB, EAF1, ENAH, RSL24D1, TMEM178A, CRYZ, KLHDC8A, PPID, CABLES2, SLC25A10, YY1, IQCB1, DPM2, INTS1, HOPX, MIER2, LRRC23, SLC40A1, ANXA5, ADRA1D, ZNF208, ACTB, GRIN2A, PHYHIP, POLE, SARDH, FTSJ3, PHKG2, SHPRH, TM2D2, LTBR, LMBRD2, PSMD13, CD4, RASIP1, SAMD9L, ZNF148, KLRC3, CLPTM1L, ACCS, PTPN14, GOLT1B, USH1C, ZNF266, PDE4DIP, CAB39L, SHPK, SMAP2, SDSL, MUL1, PTK2B, ANKRD9, CYP4F3, OCEL1, ADGRB3, PKP4, NOMO3, TPMT, NSUN6, CPLANE2, ZBTB24, PRDX6, NKAIN4, H3C6, ZNF263, RESP18, SH3BP5L, AXL, ARL8B, VARS2, COL16A1, UCP2, FUT8, ZNF484, LIPT1, FAM174B, ZBTB4, BEST1, NOPCHAP1, LACTB, ARL4C, ETV7, PFKL, CCDC171, EMC2, PDIA2, PTCH1, GABRG1, PHB2, GPSM1, SMIM8, ST6GAL1, SRGAP3, CLU, ANKRD10, VCPKMT, SOX8, SNAI1, EVA1C, HPCA, LONP1, FAM184A, SLC22A15, ZNF488, OXTR, RGS12, RBM43, RCHY1, ENGASE, MSRA, SERTM1, RALGDS, MGAT4B, CABYR

Column: 13073_2016_320_MOESM8_ESM.xlsx-GWAS_eQTL_intersection-Reported_Gene_s
Genes (181): DIP2B, MATN2, MMUT, SGSM2, MFAP2, IPPK, LDAH, ILRUN, NKAIN3, MTHFR, FGF21, NME2, FUT8, PRRC2A, SDHAF4, TMEM248, SNX29, FN3K, MAP3K3, TBKBP1, AHI1, NDFIP1, NSF, NBPF3, MYRF, LINGO1, BET1L, RNF187, ADCY3, TNRC6A, TERT, SDAD1, AHRR, ZNF676, HLA-DPB1, STT3A, SLCO6A1, VKORC1L1, MAP1B, OSBPL7, DOK3, SHROOM3, LRRK2, MYRIP, RBM26, MMACHC, RBM6, LRP4, NUMB, LRMDA, SH2B1, COL18A1, SLC7A6, GPRC5B, PCDHAC1, SLC25A10, KNG1, ITPA, ST3GAL3, KATNAL1, HPR, SMG6, CYP2E1, TRIM38, ZNF585B, USP1, BRD3, MAPT, FBXO7, BMAL1, EXOC3, ALPL, FARP2, FUT2, FBXO40, CEP72, PRDX5, WNT3, CPNE4, AGPAT3, CNDP2, PKNOX1, DHH, ATXN2L, POM121L2, BLTP3A, ARHGAP11B, MARK3, NFATC4, SCIMP, RYR3, LACTB, SLC9A3, MFSD1, GOSR2, ZNF213, KITLG, NMUR2, SLC30A4, RPTOR, IL33R, HMGA1, ZNF248, GPC5, PADI4, AGPAT1, IL27, RPN1, PRSS53, MC1R, DMAC2, FADS1, RIT1, CBS, MYCBPAP, ZNF577, TAOK1, PAX8, CHLSN, COLGALT2, TMEM106B, HLA-C, ULK4, GATM, NPEPPS, TRIM65, ANKS1A, ZNF664, PPIP5K1, MMP16, MST1, RPS6KA4, SOCS1, MAMSTR, MYB, TOB2, AFG2B, ACAD9, ZNF626, SHBG, TMEM258, FEN1, BCL9, RGS14, NEGR1, TRAF1, H1-3, ANGPTL3, SLC41A1, PLA2G7, LCAT, CLPTM1L, NUDT19, DCBLD1, ARMC1, PSCA, SOD2, CPVL, HP, RBM5, FADS2, DOCK7, NRGN, PUS10, PPM1K, PKN2, TMED10, MAPK1, CDK4, FHL5, CERS4, SUCLG1, TRIM47, HTATIP2, CRCP, KCNMA1, XKR9, IRGM, PTCH1, DENND1C, ZNF98

Column: 13073_2016_320_MOESM8_ESM.xlsx-GWAS_eQTL_intersection-Mapped_gene
Genes (172): DPEP2, BRD3, TMEM248, ATRIP, CEP72, FAS, RFWD3, ORC4, TRIM47, ZKSCAN3, MFAP2, ERAP2, ULK4, EPB41L2, PAX8, RGS14, KNG1, FBXL19, KCNN3, FADS1, USP53, ANKS1A, DEPTOR, DOCK7, ATXN2L, ITGB3, MC1R, IPPK, KCTD7, CHLSN, CYP2E1, PHF19, SHROOM3, LRPPRC, AGPAT3, SNX29, CKAP5, WNT3, RPN1, RBM5, SLC30A7, LDAH, IL33R, STT3A, ST3GAL3, MST1, LRMDA, DENND1C, TOPAZ1, TNP2, AHI1, PSMD13, IL27, MMUT, PTPA, TTC3, PIGF, MYRIP, SMG6, ADCY3, APEH, TAOK1, MAP3K3, NDFIP1, ZNF626, DMGDH, FUT2, GRM3, UBE2Z, USP1, NSF, PPP5C, ZNF300, FN3KRP, SGSM2, ZNF577, BMAL1, CBS, BSN, LACTB, FADS2, XKR9, AGAP2, CD79B, PRKD2, FARP2, TMEM258, COLGALT2, NBPF3, MYCBPAP, BET1L, NUDT19, SDAD1, NKAIN3, FBXO7, MARK3, TDRD9, PLEKHM1, DMAC2, VWDE, PUS10, AFG2B, FBXO40, PSCA, CNDP2, SDHAF4, ADARB2, NUCKS1, CPNE4, FANCA, SLC7A6, RPTOR, BCL9, NUMB, RIT1, PHRF1, EFCAB13, POLR2A, RPS6KA4, FHL5, AHRR, RABEP2, ITPA, CRCP, RET, BLTP3A, TRAF1, ZNF585B, SOCS1, SLC25A10, FEN1, PRRC2A, ERAP1, MAP1B, PLA2G7, IZUMO1, GOSR2, ABHD12, CDK10, SLCO6A1, BHMT, MYRF, CLPTM1L, PADI4, POM121L2, TUBGCP6, SH2B1, CAPZA1, PKNOX1, IVD, PPIP5K1, DCBLD1, RBM26, PRDX1, NPEPPS, TMED10, TRIM65, RASIP1, ATF7, MAPK1, DIP2B, TTLL6, SLC41A1, NADSYN1, RBM6, PSKH1, UVSSA, OS9, ILRUN, TNRC6A, SLC30A4, MATN2

Column: 13073_2016_320_MOESM6_ESM.xlsx-TRANS_eQTLs_S15-GENE
Genes (352): GRM3, AKT2, PRR4, MED26, MRM2, APBA2, LRP6, HMBOX1, ALDH18A1, MAP9, DOCK9, CD47, PCDHA13, CHAC1, PPIA, NRG1, QSER1, GABRA6, NDUFAF2, RASSF4, SFN, ELAVL1, MCTP1, CLDND1, MAP3K11, CD36, SDHD, FAM110C, STAR, ACVR2A, VPS25, TPM4, RGL1, CEP85, CHI3L1, EVI5L, HYKK, ASF1B, SLC22A2, TMCO1, DDAH2, SMIM8, HIVEP2, COMMD2, ARL8B, SCD5, GPBP1, ZNF574, QKI, HMG20A, MLF2, CA10, DIP2B, SLC7A5, ZNF273, KCTD9, RARS1, PIBF1, B4GALNT1, RBPMS2, NCS1, TMEM178A, CORO7-PAM16, TSN, EFCAB13, UROS, CAT, IPCEF1, CSF3, UBE4B, PTHLH, RXRG, LYPLAL1, H1-5, CYREN, LPGAT1, ARHGAP11A, SH3BP5L, ALB, PTPRN2, RBM12B, SHANK2, PCLAF, CENPQ, TMX3, TPR, CHD3, ZNF98, MYG1, CCDC30, JPT1, HELZ2, SLC6A3, RIMBP2, CTNNA3, FBXL8, MAL, SS18L1, PEAK1, PRKAB1, TOP1MT, LIPC, STXBP5L, MED8, RBPJ, CLXN, KASH5, ABLIM1, DCTN1, STAMBP, CXADR, NRG3, ZCRB1, SP7, BCL11A, PDLIM3, KDM3B, RNF19A, UPK1B, BAZ2B, KAZN, HEMK2, FBRSL1, ZNF37A, TTC39C, SFXN5, CBLN3, FEZ1, KCNAB2, TACC1, DPP10, CXCL11, NRGN, EPRS1, SLC35E1, SMARCC1, CACNA2D2, SRCIN1, NTRK3, CALD1, ENPP2, RIOK3, SNCA, TSGA10, SH2D4B, FAM20C, TOP2A, FHIP1A, MBD5, DNAJB6, CLCF1, STAT2, HNRNPU, DLG5, PAK1, CCL20, DLGAP4, TLR4, HSPA1A, KLHL23, ZIC2, NSA2, XKR9, WDPCP, TSNARE1, SKA1, KY, CASP1, RUNDC1, BAP1, MCM6, SLIT2, RILPL1, GABPB1, NPAS4, HSP90AA1, FBH1, RABEP1, MCCC1, SYNGR1, ALOX5, CENPA, MUC4, COL27A1, HNRNPK, LSAMP, MRPL2, LRRK2, FER1L6, RABL2B, ARHGAP32, SLC4A11, RGS7BP, PAIP2, MRPS17, LRRC37A3, NRBP1, EGFR, TRPC4, MAP1LC3A, VPS39, NAA38, DLG4, TYW2, PLCL2, TRIM9, ARHGEF37, UNC119B, GDF5, CELF2, ZFP36, DLGAP1, RRM2, NUMB, ELMO2, ANKRD36C, SLC17A7, PPM1J, MAPDA, SLC5A7, CAPNS1, FAM76B, CACYBP, ATXN1, SP1, MICAL2, CLVS1, SOD2, PCBD2, GBX2, BCL7A, PPP6R2, ITGB3BP, PAPOLA, DOCK7, DHX9, SCN1B, EPHA7, MIA3, NKIRAS2, IFT22, PILRA, PHYKPL, CCDC122, DPH6, PCDHA9, ANKRD17, KIDINS220, SMAD4, ATG10, S100Z, MXI1, STMN2, CAMK2A, HCLS1, NEDD4L, PRKAG2, PTH1R, MAST3, HMGN1, FUT8, ATP5F1B, WARS1, KCNAB1, TRPC7, CCNY, CSNK2B, CCDC136, ACTR8, AGFG2, KDM2A, AQP4, H2AC13, INSM2, AMMECR1L, PIAS1, CXCL1, HSPH1, SNAP23, ST18, MKLN1, RIC3, NRG4, UCKL1, RPL12, NIPAL2, ZMYND8, BMPR1A, RIMS1, TREM1, LDB3, SCT, PTMS, UBE2C, ATP5MC2, PPIL3, POLI, EXOC4, BARHL2, ARLN, BLOC1S6, LRFN2, ZP2, GFOD1, PFKP, ALG1, STEAP4, BCL6, RNMT, EEF1G, MRPL45, RAB33B, CHD2, ZSWIM7, ABHD2, CXXC5, LRRC23, SPIRE2, STAT1, NEIL2, FOXF1, MLC1, TIAM2, BRD3, PARD3B, S100A16, CHI3L2, PSMD14, TBCD, TCF4, ACP3, BRD10, SRPK2, CXCL10, PDCD6IP, CDKN1A, COPS8, TMPRSS9, COPA, UBE2S, DENND2A, IL16, ERC1, CIT, CDK13, KYAT3, MAPRE3, RERE, AKAP13, KLRC3, FAM120AOS, TRAK1
